Source: Rummagene, which extracts columns of genes from supplementary tables. Genes are given as human symbols even where the study used another organism, and not in the table's order.

Genes (12): AKT1, CXCL8, CYP1A1, EGFR, GSK3B, HDAC1, IL2, JUN, NFE2L2, PPARG, PTGS2, RELA
Column: main.nxml-Table_1-Label

Genes (574): ABAT, ABCB1, ABCB11, ABCC1, ABCG2, ABL1, ACACB, ACE, ACE2, ACER2, ACHE, ACLY, ACP1, ADA, ADCY5, ADH1A, ADH1B, ADH7, ADK, ADORA1, ADRB1, ADRB2, ADRB3, AHR, AKR1A1, AKR1B1, AKR1B10, AKR1C1, AKR1C2, AKR1C3, AKR1C4, AKT1, AKT2, ALB, ALDH1A1, ALDH2, ALDH5A1, ALOX12, ALOX15, ALOX15B, ALOX5, ALPG, ALPL, AMPD2, AMY1A, ANPEP, AOC1, AOC3, APEX1, APH1A, APH1B, APP, AR, ARG1, ATP12A, BACE1, BAD, BBOX1, BHMT, BMP1, BRD9, CA1, CA12, CA13, CA14, CA2, CA3, CA4, CA5A, CA5B, CA6, CA7, CA9, CACNA1H, CAD, CALM1, CAPN1, CAPN2, CARM1, CASP1, CASP7, CASR, CBR1, CCKAR, CCKBR, CCNA2, CCNC, CCNT1, CCR4, CCR8, CDC25A, CDC25B, CDC25C, CDC45, CDK5, CDK5R1, CDK6, CES1, CES2, CFTR, CHAT, CHIA, CHRM5, CHRNA3, CHRNB1, CHRNB4, CHRND, CISD1, CLK1, CMA1, CNR1, CNR2, COMT, CPA1, CPA3, CPN1, CPT2, CREBBP, CSK, CSNK2A2, CTBP2, CTRC, CTSA, CTSL, CTSV, CXCL8, CXCR3, CYP17A1, CYP19A1, CYP1A1, CYP1B1, CYP24A1, CYP26B1, CYP2A6, CYSLTR1, DAGLA, DAO, DAPK1, DBH, DDAH1, DDO, DHODH, DLG4, DNM1, DNPEP, DPP4, DPP8, DPP9, DPYD, DRD1, DRD2, DRD3, DRD4, DRD5, DYRK1A, DYRK1B, EBP, ECE1, EDNRA, EDNRB, EGFR, EGLN3, EIF4H, ELAVL1, ENPEP, ENPP2, EP300, EPHB2, EPHX1, EPHX2, ERAP1, ERAP2, ERCC5, ERN1, ESR1, ESR2, ESRRA, ESRRB, ESRRG, EZR, F3, FABP3, FABP4, FABP5, FCER2, FDFT1, FEN1, FFAR1, FFAR4, FGF1, FGF2, FKBP1A, FLT3, FNTA, FNTB, FOLH1, FOLR1, FOLR2, FPR1, FPR2, FTO, FURIN, FUT7, FYN, G6PD, GAA, GABBR1, GABBR2, GABRR1, GCLC, GDA, GFPT1, GGH, GHSR, GLI1, GLI2, GLO1, GNPAT, GPBAR1, GPR17, GPR18, GPR35, GPR55, GPR84, GRIA1, GRIA2, GRIA4, GRIK1, GRIK2, GRIK3, GRIK5, GRK6, GRM2, GRM3, GRM4, GRM6, GRM8, GSK3B, GSR, GSTA1, GSTA2, GSTK1, GSTM1, GSTP1, HAGH, HAO1, HCAR2, HCAR3, HCK, HCRTR1, HCRTR2, HDAC1, HDAC2, HDAC3, HDAC5, HDAC6, HDAC7, HDAC8, HDAC9, HIF1A, HIF1AN, HMGCR, HMOX1, HNF4A, HPGDS, HPSE, HRAS, HRH2, HRH4, HSD17B1, HSD17B14, HSD17B2, HSD17B3, HSP90AA1, HSP90B1, HSPA1A, HTR1A, HTR1B, HTR1E, HTR2B, HTR2C, HTR4, HTR5A, IDE, IDO1, IGFBP1, IGFBP2, IGFBP3, IGFBP4, IGFBP5, IGFBP6, IL2, IL6, ITGA4, ITGB1, JUN, KCNA5, KCNJ11, KCNMA1, KCNN2, KCNN4, KDM1A, KDM2A, KDM3A, KDM4A, KDM4B, KDM4C, KDM4D, KDM4E, KDM5A, KDM5B, KDM5C, KDM6B, KDM7A, KEAP1, KIF11, KLK1, KLK2, KLK7, KLKB1, KMO, KYNU, LAP3, LDHA, LDHB, LGALS4, LGALS8, LGALS9, LIG1, LNPEP, LPAR1, LPAR3, LTA4H, LTB4R, LYPLA1, LYPLA2, MAG, MAOA, MAOB, MAP2K7, MAP3K7, MAPT, MB, MC4R, MCL1, MDM4, MGLL, MIF, MME, MMEL1, MMP1, MMP10, MMP12, MMP13, MMP14, MMP15, MMP16, MMP2, MMP3, MMP7, MMP8, MMP9, MPEG1, MPG, MPO, MT-ND4, MTNR1A, MTNR1B, NAAA, NAALAD2, NCOR1, NCOR2, NEK6, NFE2L2, NFKB1, NLRP3, NMUR2, NOD2, NOS1, NOS2, NOS3, NOX1, NOX4, NPC1L1, NPY5R, NQO1, NQO2, NR0B2, NR1H3, NR1H4, NR3C1, NR3C2, NR4A1, NTRK2, NUAK1, ODC1, OPRD1, OPRK1, OPRM1, OTC, OXER1, P2RX1, P4HA1, P4HTM, PAM, PAOX, PARP1, PARP10, PARP15, PARP3, PARP4, PCSK6, PCSK7, PDCD4, PDE3A, PDE3B, PDE4B, PDE4D, PDE5A, PDGFRA, PEPD, PGD, PHF8, PIN1, PKN1, PLA2G10, PLA2G2A, PLA2G2C, PLA2G2D, PLA2G4A, PLA2G4B, PLA2G5, PLAA, PLAUR, PLEC, PNPO, POLA1, POLB, PON1, PPARA, PPARD, PPARG, PPIA, PPM1B, PPP1CA, PRKAA2, PRKAB1, PRKAG1, PRKCA, PRKCB, PRKCE, PRKCG, PRKCH, PRKD1, PSMB1, PSMB10, PSMB11, PSMB2, PSMB3, PSMB4, PSMB7, PSMD14, PTGDR2, PTGER1, PTGER2, PTGER3, PTGER4, PTGES, PTGFR, PTGIR, PTGS1, PTGS2, PTPN1, PTPRA, PTPRB, PTPRC, PTPRF, PTPRS, PYGL, PYGM, QDPR, QPCTL, RARA, RARB, RARG, RELA, RNASEH1, RNPEP, RORA, RPS6KA3, RPS6KB2, RXRA, RXRB, RXRG, S100B, S1PR1, S1PR2, S1PR3, S1PR4, S1PR5, SCN2A, SCN5A, SELE, SELL, SELP, SENP1, SERPINA6, SERPINE1, SHBG, SHH, SLC10A1, SLC10A2, SLC13A5, SLC15A1, SLC1A1, SLC1A2, SLC22A12, SLC22A3, SLC22A6, SLC37A4, SLC47A1, SLC47A2, SLC5A4, SLC6A11, SLC6A12, SLC6A2, SLC6A3, SLC6A7, SLC7A11, SLC7A5, SMARCA2, SNCA, SOAT1, SPHK1, SPSB2, SRD5A1, SRD5A2, SSTR1, SSTR3, ST6GAL1, STS, TAAR1, TACR1, TAS1R1, TAS2R31, TBXA2R, TBXAS1, TDP1, TDP2, TERT, TH, THRA, THRB, TLR8, TNKS, TNKS2, TNNC1, TNNI3, TNNT2, TOP1, TOP2A, TPMT, TRPM8, TRPV1, TSPO, TTR, TUBB1, TYR, VDR, VEGFA, WEE1, XDH, XIAP, YWHAG
Column: mmc1.xlsx-Sheet1-COLLECTION_OF_TARGETS

Genes (2434): A2ML1, AAGAB, ABCA1, ABCA12, ABCA4, ABCB1, ABCB4, ABCC10, ABCC6, ABCC8, ABCD1, ABCF1, ABCG1, ABCG2, ABO, ABRACL, ACACA, ACAD9, ACADS, ACE, ACE2, ACHE, ACLY, ACR, ACSF3, ACSL4, ACTA1, ACTB, ACTG1, ACTG2, ACTL6A, ACVR1B, ADA, ADA2, ADAM10, ADAM17, ADAMTS13, ADAMTS7, ADAMTS9, ADAR, ADARB2, ADCY3, ADCY5, ADD1, ADGRG6, ADGRL3, ADIPOQ, ADM, ADM2, ADM5, ADNP, ADORA2B, ADRB2, AFAP1, AFF2, AFF3, AFF4, AFG3L2, AGAP1, AGER, AGMAT, AGO2, AGPAT1, AGPAT2, AGR2, AGRN, AGRP, AGT, AGTR1, AGTR2, AGTRAP, AGXT2, AHI1, AHR, AHSA1, AHSG, AIF1, AIM2, AIMP2, AIP, AIRE, AK2, AKAP12, AKR1B1, AKR7A3, AKT1, AKT2, AKT3, ALAS2, ALB, ALDH1A2, ALDH2, ALDH4A1, ALDOB, ALK, ALKBH5, ALMS1, ALOX5, ALOX5AP, ALPK1, ALPL, ALX3, AMACR, AMD1, AMH, AMN, AMT, AMTN, ANAPC2, ANAPC5, ANGPT1, ANGPT2, ANGPTL2, ANK1, ANKFY1, ANKH, ANKLE2, ANKRD11, ANO6, ANPEP, ANXA1, ANXA11, ANXA5, ANXA6, AOC1, AOC3, AP1B1, AP3B1, AP5B1, APC, APELA, APIP, APLN, APLNR, APOA1, APOA4, APOA5, APOB, APOC3, APOE, APOL1, APOM, APP, APPL1, APRT, AQP11, AQP2, AQP5, AQP7, AR, ARAP2, ARC, ARCN1, ARFGEF1, ARG1, ARHGAP24, ARHGEF10L, ARHGEF19, ARHGEF28, ARID1A, ARID1B, ARID2, ARID4B, ARL2BP, ARL3, ARL6, ARMC5, ARNT, ARSA, ARVCF, ASAH1, ASB8, ASCC2, ASTN2, ATAD3A, ATF3, ATF6, ATF6B, ATG16L1, ATG5, ATG7, ATM, ATN1, ATP12A, ATP13A2, ATP2A1, ATP2A3, ATP4A, ATP6AP2, ATP6V0A2, ATP6V1G2, ATP7B, ATPAF2, ATRIP, ATRX, ATXN1, ATXN10, ATXN2, ATXN7, AUTS2, AVP, AVPR2, AXDND1, AXIN1, AZIN1, AZIN2, B2M, B3GALT4, B3GALT6, B4GALNT4, B9D2, BACH2, BAG6, BAK1, BANF1, BANK1, BAZ1B, BBIP1, BBS1, BBS10, BBS12, BBS2, BBS4, BBS5, BBS7, BBS9, BCAR1, BCL2, BCL2L1, BCL2L11, BCL2L12, BCL6, BCL7B, BCL9, BCR, BDKRB1, BDNF, BECN1, BEST1, BGLAP, BICRA, BLK, BLM, BLTP1, BMAL1, BMI1, BMP2, BMP4, BMP6, BMP7, BMPR2, BMS1, BNIP3, BNIPL, BOD1L2, BPTF, BRAF, BRAP, BRCA1, BRCA2, BRD1, BRD2, BRD4, BRIP1, BSCL2, BSG, BSND, BTBD9, BTD, BTN2A1, BTN3A1, BTNL2, BUB1B, BUD23, C11orf65, C12orf43, C14orf132, C19orf81, C1GALT1, C1QA, C1QB, C1QC, C1QTNF1, C1QTNF3, C2, C22orf31, C3, C4A, C5, CA1, CA10, CA2, CA4, CA6, CACNA1A, CACNA1B, CACNA1C, CACNA1D, CACNA1H, CACNA1S, CACNA2D1, CACNA2D3, CADM1, CALCA, CALCR, CALR, CAMK2G, CAMK2N1, CAMK4, CAMTA1, CAP1, CAPN11, CARD11, CARD8, CARD9, CARS1, CASP1, CASP3, CASP8, CASR, CASZ1, CAT, CAV1, CAVIN1, CBS, CC2D2A, CCDC117, CCDC157, CCDC184, CCDC28B, CCDC47, CCHCR1, CCL2, CCL4, CCL5, CCN1, CCN2, CCN3, CCN4, CCND1, CCR2, CCR5, CCSER1, CD14, CD163, CD19, CD200, CD226, CD244, CD274, CD28, CD34, CD36, CD40, CD40LG, CD52, CD59, CD68, CD80, CD81, CDAN1, CDC123, CDC27, CDC42, CDC42BPB, CDH1, CDH2, CDH23, CDH3, CDH4, CDIN1, CDK12, CDK8, CDK9, CDKAL1, CDKN1A, CDKN1B, CDKN1C, CDKN2A, CDKN2B, CDKN2C, CDKN3, CDON, CEACAM3, CEACAM5, CEACAM6, CEL, CELA2A, CELA3B, CELSR2, CENPE, CEP104, CEP120, CEP164, CEP19, CEP290, CEP41, CEP89, CEPT1, CERS6, CETP, CFAP20, CFAP418, CFAP74, CFAP97, CFB, CFD, CFDP1, CFH, CFTR, CGA, CHAC1, CHAT, CHD5, CHD7, CHDH, CHEK2, CHGA, CHI3L1, CHIT1, CHMP1A, CHRNB1, CHRNE, CHST14, CHST3, CIB1, CIDEC, CIITA, CISD2, CISH, CITED2, CKM, CLASRP, CLCA4, CLCN5, CLCN6, CLCNKA, CLCNKB, CLDN19, CLEC16A, CLEC7A, CLIC1, CLIC4, CLIC5, CLIP2, CLK3, CLSTN1, CLU, CMA1, CMKLR1, CNDP1, CNGA3, CNOT1, CNP, CNR1, CNR2, CNTNAP2, COL11A2, COL18A1, COL1A2, COL2A1, COL3A1, COL4A1, COL4A3, COL4A4, COL4A5, COL5A1, COL6A1, COL6A2, COL6A3, COL8A1, COL9A1, COL9A2, COL9A3, COMMD3-BMI1, COMP, COMT, COPB1, COQ4, COQ8A, COQ8B, CORIN, CORT, COX4I1, COX8A, CP, CPA1, CPB2, CPN1, CPQ, CPS1, CPSF6, CPT1C, CPT2, CPTP, CR2, CRB2, CREB1, CREBBP, CREBRF, CRIPTO, CRISP2, CRK, CRLF3, CROCC, CRP, CRYAA, CRYZ, CSAD, CSF2, CSF3, CSNK2B, CST3, CTBP1, CTC1, CTF1, CTLA4, CTNNB1, CTNNBIP1, CTNS, CTRC, CTSH, CTSK, CTSL, CTU1, CTU2, CUBN, CUTA, CUX1, CX3CR1, CXCL12, CXCL16, CXCL5, CXCL6, CXCL8, CXCR3, CXCR4, CYB561, CYB5D2, CYBA, CYBB, CYP11A1, CYP11B2, CYP17A1, CYP19A1, CYP1A1, CYP1A2, CYP21A2, CYP27B1, CYP2B6, CYP2C19, CYP2C8, CYP2C9, CYP2D6, CYP3A4, CYP3A5, DACH1, DAG1, DARS2, DAXX, DBH, DBP, DCDC1, DCLK3, DCTN4, DDAH1, DDAH2, DDC, DDHD2, DDI2, DDIT3, DDOST, DDT, DDX20, DDX39B, DEAF1, DECR1, DENND1A, DFFB, DGAT1, DHDDS, DHFR, DHRS3, DHX16, DHX8, DIAPH3, DIS3L2, DISP1, DKC1, DKK1, DLC1, DLG2, DLK1, DLL1, DMD, DMP1, DMPK, DMRT2, DMRTA1, DMXL2, DNAJB11, DNAJB6, DNAJC21, DNAJC3, DNAJC30, DNASE1, DNASE2, DNER, DNM1L, DNMT1, DNMT3A, DPF2, DPM1, DPP4, DRAM2, DRC5, DRD2, DRD4, DSPP, DST, DSTYK, DTNB, DUSP18, DUT, DVL1, DYRK1B, E2F2, EAPP, EBF1, EBPL, ECE1, EDN1, EDNRA, EFHD2, EGF, EGFR, EGR1, EHF, EHMT1, EHMT2, EIF1AD, EIF2AK3, EIF2AK4, EIF2B1, EIF4A1, EIF4H, EIF5A, ELANE, ELAVL1, ELAVL2, ELMO1, ELMO2, ELN, ELP1, EMC1, EMD, EML4, EML6, ENG, ENHO, ENO1, ENPP1, EP300, EPAS1, EPCAM, EPHA2, EPHB2, EPHX1, EPHX2, EPO, EPOR, EPS15, ERAP1, ERBB2, ERBB3, ERBB4, ERCC1, ERCC2, ERCC4, ERCC6, ERCC8, ERF, ERFE, ERG, ERLIN1, ERLIN2, ERRFI1, ESPN, ESR1, ESRRG, ETS1, ETV1, ETV4, EWSR1, EXOC2, EXOC6, EXOC6B, EXOC7, EXOSC10, EYA1, F2, F2RL1, F3, F5, F7, FABP1, FABP2, FABP3, FABP4, FADS1, FADS2, FAH, FAM120AOS, FAM13A, FAM186B, FAM78B, FANCA, FANCC, FANCE, FANCG, FANCL, FARSB, FAS, FASLG, FAT4, FBL, FBLIM1, FBN1, FBXL4, FBXO11, FBXO22, FBXO41, FBXO42, FBXO44, FBXW7, FCER1A, FCGR2A, FCGR2C, FCGR3A, FCGR3B, FCMR, FCN3, FDFT1, FEN1, FETUB, FGA, FGB, FGD1, FGF1, FGF19, FGF2, FGF21, FGF23, FGF8, FGFR1, FGFR2, FGFR3, FGFR4, FGFRL1, FGG, FGR, FH, FIG4, FKBP10, FKBP6, FKRP, FLI1, FLII, FLNB, FLNC, FLOT1, FLT1, FLVCR1, FMO3, FMR1, FN1, FN3K, FN3KRP, FNDC3B, FNDC5, FNIP1, FOCAD, FOS, FOXA2, FOXC1, FOXH1, FOXM1, FOXO1, FOXO3, FOXP1, FOXP3, FOXP4, FOXRED1, FRAS1, FREM2, FSD1, FSD1L, FSTL1, FSTL3, FTO, FUCA1, FUS, FUT2, FUZ, FXN, G6PC1, G6PC3, G6PD, GAB2, GABPA, GABRD, GAD1, GADD45A, GAK, GALE, GALNS, GARS1, GAS1, GAS6, GATA1, GATA3, GATA6, GATAD1, GATM, GBA1, GC, GCDH, GCG, GCK, GCKR, GCLC, GDF15, GDF6, GDNF, GDPD3, GFAP, GFI1, GFPT1, GFPT2, GGT1, GH1, GHR, GHRL, GJA1, GK, GLA, GLB1, GLI2, GLI3, GLIS3, GLO1, GLP1R, GLRX, GLRX5, GLUL, GLYCTK, GMPPA, GNA12, GNAI2, GNAO1, GNAS, GNB1, GNB3, GNB5, GNE, GNRH1, GNRHR, GOLGA6A, GOSR2, GOT2, GP1BA, GP2, GPATCH2, GPATCH3, GPD2, GPHN, GPN1, GPR101, GPR3, GPR35, GPSM3, GPT, GPX1, GPX3, GPX4, GRAP2, GREB1L, GREM1, GRHL3, GRID2, GRN, GSK3B, GSR, GSS, GSTK1, GSTM1, GSTM3, GSTO2, GSTP1, GSTT1, GTF2I, GTF2IRD1, GTF2IRD2, GUCY1A1, GYPA, GZMB, H3-3A, H3-3B, H4C5, H6PD, HAAO, HABP2, HACD2, HACE1, HAMP, HARS1, HAUS3, HAVCR1, HAX1, HBA1, HBB, HCN1, HCRTR1, HDAC1, HDAC3, HDAC5, HDAC9, HERC1, HERC2, HES7, HESX1, HEY2, HFE, HGF, HGSNAT, HHEX, HHIP, HIF1A, HIPK2, HJV, HK1, HLA-A, HLA-B, HLA-C, HLA-DMA, HLA-DOB, HLA-DPA1, HLA-DPB1, HLA-DQA1, HLA-DQA2, HLA-DQB1, HLA-DQB3, HLA-DRA, HLA-DRB1, HLA-DRB5, HLA-E, HLA-G, HMBS, HMGA1, HMGA2, HMGB1, HMGCL, HMGN1, HMGN2, HMOX1, HNF1A, HNF1B, HNF4A, HNRNPH2, HNRNPR, HNRNPUL1, HORMAD2, HOXA13, HOXC4, HOXC6, HOXC8, HP, HPCA, HPGDS, HPSE2, HRAS, HSD11B1, HSD11B2, HSD17B10, HSD17B12, HSP90AA1, HSP90B1, HSPA14, HSPA1A, HSPA1B, HSPA1L, HSPA4, HSPA5, HSPA6, HSPB1, HSPB2, HSPB3, HSPD1, HSPG2, HTR1A, HTR3B, HTRA1, HTT, HUWE1, HYAL3, IARS1, ICAM1, ICMT, ICOS, ID2, ID3, ID4, IDH1, IDH2, IDO1, IDUA, IER3, IER3IP1, IFIH1, IFNA1, IFNA13, IFNAR2, IFNG, IFNGR1, IFNLR1, IFT122, IFT140, IFT172, IFT27, IFT52, IFT56, IFT74, IGF1, IGF2, IGF2BP2, IGF2R, IGFBP1, IGFBP3, IKBKB, IKBKE, IKBKG, IKZF1, IL10, IL10RA, IL12A, IL13, IL15, IL17A, IL17B, IL18, IL18BP, IL18R1, IL18RAP, IL1A, IL1B, IL1RN, IL2, IL20, IL21R, IL23R, IL2RA, IL33, IL33R, IL4, IL4R, IL5, IL6, IL6R, IL6ST, IL7R, IL9, ILK, INCENP, INF2, INPP5B, INPP5E, INPPL1, INS, INS-IGF2, INSR, INSRR, INTS11, IPO8, IQCB1, IQSEC2, IRAK1, IRF1, IRF2, IRF2BP2, IRF3, IRF4, IRF8, IRS1, IRS2, IRX3, ISG15, ISL1, ITCH, ITGA1, ITGA2, ITGAM, ITGB1, ITGB2, ITGB6, ITGB8, ITLN1, ITM2B, ITPK1, ITPR3, IVD, JAG1, JAK1, JAK2, JARID2, JAZF1, JMJD1C, JUN, KAT5, KAT6B, KCNG2, KCNH2, KCNJ1, KCNJ10, KCNJ11, KCNJ2, KCNJ5, KCNK3, KCNK9, KCNMB1, KCNN3, KCNN4, KCNQ1, KCNS3, KCNV2, KCTD1, KCTD12, KDF1, KDM1A, KDM5A, KDM5C, KDR, KDSR, KEAP1, KHDRBS1, KIAA0586, KIAA0753, KIF11, KIF14, KIF1B, KIF3A, KIF5B, KIF5C, KIF7, KIFC1, KISS1R, KL, KLF11, KLF12, KLF15, KLF4, KLHL7, KLK1, KMT2C, KMT2D, KMT5B, KNG1, KNSTRN, KPNA3, KRAS, KREMEN1, KRT18, KRT6B, KRTCAP3, L3MBTL3, LAMB2, LARGE1, LARS2, LCK, LCN2, LDHA, LDLR, LDLRAP1, LECT2, LEMD2, LEMD3, LEP, LEPR, LETM1, LGALS3, LHX1, LHX3, LHX4, LIF, LIFR, LIG4, LIMK1, LIPC, LIPE, LITAF, LLPH, LMAN2, LMNA, LMNB1, LMNB2, LNX1, LOC124900866, LPA, LPAR1, LPIN2, LPL, LPP, LRBA, LRG1, LRIG1, LRP12, LRP2, LRP5, LRP6, LRPPRC, LRRC32, LRRC37A2, LRRC56, LRRC73, LRRK2, LST1, LTA, LTBP4, LTV1, LY6G5B, LY86, LY96, LYG1, LYPLA2, LYPLAL1, LZIC, LZTFL1, MACF1, MACO1, MAD2L1BP, MADCAM1, MAF, MAGEL2, MAGI2, MAML2, MAN2B1, MAN2C1, MANBA, MAP1LC3A, MAP2K1, MAP2K3, MAP2K5, MAP2K7, MAP3K20, MAPK1, MAPK14, MAPK3, MAPK8, MAPK8IP1, MAPKAPK3, MAPKBP1, MAPT, MARCHF1, MARS1, MAS1, MASP2, MAT1A, MATN1, MATN3, MBL2, MBNL1, MBOAT1, MBOAT7, MBTPS1, MC4R, MCFD2, MCIDAS, MCM3AP, MCTP2, MCU, MDC1, MDK, MDM2, MDM4, MECOM, MECR, MED13L, MED15, MED20, MED25, MEF2A, MEFV, MEIS1, MEN1, MEPCE, MESP2, MEST, MET, METTL27, MFAP1, MFAP4, MFN2, MFSD8, MGP, MGST1, MGST2, MIA3, MIB2, MICA, MICB, MICU1, MIF, MINDY1, MITD1, MKI67, MKKS, MKRN3, MKS1, MLC1, MLEC, MLKL, MLX, MLXIPL, MLYCD, MME, MMP1, MMP12, MMP14, MMP2, MMP3, MMP7, MMP8, MMP9, MNX1, MOG, MOK, MORC2, MPDZ, MPI, MPO, MPV17, MRTFA, MSH2, MSH3, MSH5, MSI1, MSR1, MSRA, MST1, MSTN, MSX1, MSX2, MT-ATP6, MT-ATP8, MT-CO1, MT-CO2, MT-CO3, MT-CYB, MT-ND1, MT-ND2, MT-ND3, MT-ND4, MT-ND4L, MT-ND5, MT-ND6, MT1B, MT2A, MTCL1, MTHFD1L, MTHFR, MTMR3, MTNR1B, MTOR, MTR, MTRR, MTTP, MTUS1, MTX2, MUC1, MUC4, MUC7, MUCL3, MUL1, MUSK, MVK, MYC, MYCN, MYH10, MYH9, MYL2, MYL3, MYO18A, MYO19, MYO5A, MYO7A, MYOM3, MYORG, MYPN, MYSM1, NAA10, NADK, NAGLU, NAMPT, NARS2, NAT8, NAV1, NBAS, NBEA, NBEAL2, NBN, NBPF1, NCALD, NCF1, NCOA6, NCR2, NCR3, NDN, NDP, NDUFA10, NDUFA12, NDUFA13, NDUFAF1, NDUFAF2, NDUFAF3, NDUFAF4, NDUFAF5, NDUFAF6, NDUFB11, NDUFB8, NDUFC2, NDUFS1, NDUFS2, NDUFS4, NDUFS7, NDUFS8, NDUFV1, NDUFV2, NEK8, NELFA, NELFE, NEUROD1, NEUROD2, NEUROG3, NF1, NFASC, NFAT5, NFATC1, NFATC2, NFE2L2, NFIX, NFKB1, NFKB2, NFKBIA, NGF, NGFR, NHP2, NHS, NIPAL4, NKX2-1, NKX2-5, NLRP1, NLRP3, NME5, NMNAT1, NNT, NOD2, NODAL, NOP10, NOS1, NOS2, NOS3, NOTCH1, NOTCH2, NOTCH3, NOTCH4, NOX4, NPAP1, NPC1, NPC2, NPHP1, NPHP3, NPHP4, NPHS1, NPHS2, NPM1, NPPA, NPPB, NPR3, NPS, NPY, NQO1, NR0B2, NR1H3, NR1H4, NR1I2, NR3C1, NR3C2, NRAS, NRBP1, NRF1, NRG3, NRG4, NRIP1, NRK, NRP2, NRXN1, NSD1, NSD2, NSMF, NT5C2, NT5E, NTN1, NTRK1, NUDC, NUDT5, NUFIP2, NUMA1, NUP107, NUP133, NUP160, NUP62, NUP85, NUP88, NXN, OAS1, OCA2, OCRL, OFD1, OGA, OGN, OPA1, OPCML, OPRM1, OR10A4, ORAI1, ORAI3, ORMDL3, OSM, OTULIN, OTULINL, OTX2, P2RX4, P2RX7, P2RY1, P2RY12, P4HA2, PABPC4, PADI1, PADI2, PADI3, PADI4, PADI6, PALB2, PALLD, PANK2, PANK4, PAPPA, PAQR7, PARK7, PARN, PARP1, PAX1, PAX2, PAX4, PAX6, PAX7, PBX3, PCCB, PCNT, PCOLCE, PCSK9, PCYT1A, PDC, PDCD4, PDE10A, PDE11A, PDE3A, PDE4D, PDE4DIP, PDE5A, PDE8B, PDGFB, PDGFRB, PDGFRL, PDHB, PDHX, PDIK1L, PDILT, PDK4, PDPN, PDX1, PECAM1, PEPD, PER1, PERCC1, PERP, PES1, PEX1, PEX10, PEX11B, PEX14, PEX6, PFN1, PGF, PGM1, PHACTR4, PHB1, PHETA1, PHF1, PHF13, PHF21A, PHGDH, PHKA2, PHKG2, PHLPP1, PHRF1, PHTF2, PHYH, PI4KA, PIDD1, PIEZO1, PIGG, PIGL, PIGV, PIK3C2A, PIK3C3, PIK3CA, PIK3CB, PIK3CD, PIK3CG, PIK3R1, PIK3R2, PIK3R3, PIK3R5, PIN1, PINK1, PISD, PIWIL1, PKD1, PKD2, PKHD1, PKLR, PLA2G2A, PLA2G2E, PLA2G2F, PLA2G5, PLA2G6, PLA2G7, PLA2R1, PLAC9, PLAT, PLAUR, PLCB2, PLCB3, PLCG2, PLCH1, PLD1, PLEKHG5, PLEKHM2, PLG, PLIN1, PLK2, PLOD1, PLXDC2, PLXNB2, PLXND1, PML, PMM2, PMS2, PNKP, PNLIP, PNPLA2, PNPLA3, PNRC2, POFUT4, POGZ, POLD1, POLDIP2, POLE, POLG, POLG2, POLGARF, POLR1C, POLR2A, POLR3A, POMC, POMGNT1, PON1, PON2, PON3, POSTN, POU2F1, POU2F2, POU3F4, POU5F1, POU5F1B, PPARA, PPARG, PPARGC1A, PPP1R10, PPP1R3A, PPP3CA, PPT1, PPT2, PQBP1, PRDM16, PRDM5, PRF1, PRIM1, PRKAA1, PRKAA2, PRKAB1, PRKACA, PRKAG2, PRKAR1A, PRKCA, PRKCB, PRKCD, PRKCG, PRKCI, PRKCZ, PRKN, PRL, PRMT7, PROK2, PROKR2, PROM1, PROZ, PRPF3, PRPH2, PRPS1, PRRC2A, PRSS1, PRSS2, PRSS23, PRTN3, PRXL2A, PSAT1, PSEN1, PSMA6, PSMB8, PSMB9, PSMG1, PSTPIP1, PTAFR, PTBP1, PTCH1, PTDSS1, PTEN, PTF1A, PTGDS, PTGS2, PTH, PTH1R, PTHLH, PTK2, PTK2B, PTOV1, PTPA, PTPN1, PTPN11, PTPN13, PTPN2, PTPN22, PTPRC, PTPRM, PTPRN2, PTPRQ, PTX3, PUM1, PUM2, PXK, PXYLP1, PYCARD, QPCTL, RAB12, RAB24, RAB34, RAC1, RAC2, RAD50, RAD51B, RAF1, RAI1, RALGAPA1, RAPGEF5, RAPGEF6, RAPSN, RARA, RARRES2, RASA1, RASGRF1, RASGRP1, RB1, RB1CC1, RBBP5, RBBP8, RBFOX1, RBM6, RBMS1, RBMS3, RBP4, RBP7, RBPJ, RBPJL, RCAN3, RCBTB1, REG1A, RELA, RELB, RELN, REN, RENBP, REPS1, RER1, RERE, RET, RETN, REV1, REV3L, RFC2, RFWD3, RFX6, RGS1, RGS19, RHCE, RHD, RHEB, RHOB, RHOU, RIGI, RING1, RIOX2, RIPK3, RLIG1, RMDN3, RMP64, RNASEH2B, RNASEH2C, RNASEL, RND3, RNF125, RNF14, RNF185, RNF19A, RNF19B, RNF213, RNF34, RNLS, ROBO1, ROBO2, ROCK1, ROR2, RORA, ROS1, RPAP3, RPGR, RPGRIP1L, RPL11, RPL22, RPL26, RPL27, RPL36A-HNRNPH2, RPL37A, RPLP1, RPS10, RPS14, RPS18, RPS26, RPS27, RPS6, RPS6KA1, RPS6KA2, RPS6KA3, RPS6KB1, RPTOR, RREB1, RRM2B, RSPH9, RSPO3, RSRC2, RTEL1, RTL1, RTN1, RUMY1, RUNX2, RUNX3, RUVBL1, RXRA, RXRB, RYR1, RYR2, S100A12, S100A4, S100A6, S100A8, S100A9, S100B, S100PBP, SAA1, SALL1, SAMHD1, SARDH, SARS2, SAT2, SATB2, SBDS, SBF2, SCAF4, SCAMP4, SCAMP5, SCAPER, SCGB1A1, SCGB2B2, SCLT1, SCN1A, SCN7A, SCN8A, SCNN1D, SDC1, SDC3, SDCCAG8, SDHB, SEC23B, SEC61A1, SELE, SELENBP1, SELENOM, SELENON, SELP, SEMA4A, SEMA4D, SENP3, SEPSECS, SEPTIN2, SEPTIN8, SEPTIN9, SERINC2, SERPINA1, SERPINA12, SERPINA3, SERPINA5, SERPINC1, SERPINE1, SERPINF1, SERPINI1, SESN2, SETBP1, SETD1A, SETD5, SETD7, SETX, SF3A1, SF3B1, SF3B2, SFMBT1, SFRP2, SFRP5, SFTA2, SGK1, SGPL1, SGSM3, SH2B1, SH2B3, SHANK1, SHB, SHBG, SHH, SHOC2, SHQ1, SHROOM3, SIGLEC6, SIK3, SIM1, SIN3A, SIRT1, SIRT6, SIX3, SKAP1, SKAP2, SKI, SKIC2, SLC11A1, SLC11A2, SLC12A3, SLC13A3, SLC13A5, SLC14A2, SLC17A5, SLC19A2, SLC19A3, SLC1A2, SLC22A1, SLC22A16, SLC22A2, SLC22A3, SLC22A4, SLC22A5, SLC25A11, SLC25A12, SLC25A26, SLC25A27, SLC25A33, SLC25A36, SLC25A4, SLC25A46, SLC26A1, SLC26A3, SLC26A9, SLC27A6, SLC29A3, SLC2A1, SLC2A2, SLC2A4, SLC2A5, SLC2A9, SLC30A2, SLC30A8, SLC33A1, SLC35E4, SLC36A1, SLC37A1, SLC37A4, SLC39A8, SLC40A1, SLC41A1, SLC45A1, SLC47A1, SLC52A1, SLC5A1, SLC5A11, SLC5A2, SLC5A6, SLC6A14, SLC6A8, SLC7A6, SLC7A7, SLC9A1, SLC9A3, SLC9A5, SLCO1B1, SLCO1B3, SLCO2B1, SLCO4A1, SLCO4C1, SLCO6A1, SLIT2, SLX4, SMAD2, SMAD3, SMAD4, SMAD7, SMARCA2, SMARCAD1, SMARCC1, SMARCC2, SMARCD1, SMARCE1, SMC1A, SMG1, SMIM1, SMNDC1, SMPD4, SMPDL3B, SMS, SMUG1, SNCAIP, SNRPD2, SNRPN, SNTB1, SNX14, SOCS1, SOCS3, SOD1, SOD2, SOD3, SORD, SORT1, SOST, SOX11, SOX3, SOX4, SP1, SPART, SPATA31H1, SPEN, SPG7, SPHK1, SPHK2, SPI1, SPINK1, SPON1, SPP1, SPPL3, SPRY2, SPSB1, SPTB, SRA1, SRCAP, SREBF1, SRGAP1, SRGAP2, SRP19, SRP54, SRPRA, SRSF2, SSR1, SSR3, SSU72, ST18, ST8SIA4, STAC, STAG1, STAG2, STARD13, STAT1, STAT2, STAT3, STAT4, STAT5A, STAT5B, STAT6, STC1, STEAP1B, STEAP4, STIL, STIM1, STIM2, STK11, STK33, STK4, STMN1, STN1, STOX1, STRADA, STS, STT3B, STUB1, STX11, STX12, STX1A, STX4, STXBP1, SUFU, SUGCT, SUMF1, SUPT3H, SURF1, SV2A, SVIL, SYCE2, SYF2, SYK, SYMPK, SYN2, SYNC, SYNE1, SYNGAP1, SYT1, SYT3, TAB2, TACC2, TACR3, TAF8, TAMM41, TAOK2, TAP1, TAP2, TAPT1, TARDBP, TBC1D10A, TBC1D21, TBC1D4, TBC1D5, TBCE, TBL2, TBP, TBX18, TBX4, TCEA3, TCF3, TCF4, TCF7, TCF7L2, TENM2, TENM3, TENT5A, TERT, TET2, TFAP2B, TFCP2L1, TFDP1, TFEB, TFF1, TFPI, TFR2, TFRC, TGFA, TGFB1, TGFBR1, TGFBR2, TGFBR3, TGIF1, TH, THBD, THBS1, THEM4, TIMMDC1, TIMP1, TIMP2, TINAGL1, TINF2, TIPARP, TJP1, TKT, TLE1, TLE3, TLR1, TLR2, TLR3, TLR4, TLR5, TLR8, TLR9, TM6SF2, TMEM107, TMEM126B, TMEM127, TMEM129, TMEM163, TMEM219, TMEM231, TMEM234, TMEM250, TMEM270, TMEM51, TMEM61, TMEM63B, TMEM67, TMPO, TNF, TNFAIP3, TNFRSF10D, TNFRSF11A, TNFRSF11B, TNFRSF12A, TNFRSF13B, TNFRSF14, TNFRSF1A, TNFRSF1B, TNFRSF25, TNFRSF4, TNFRSF8, TNFRSF9, TNFSF10, TNFSF11, TNFSF12, TNFSF12-TNFSF13, TNFSF14, TNFSF15, TNFSF4, TNIP1, TNK2, TNKS, TNNI3, TNNT1, TNNT2, TNRC6A, TNRC6B, TNS1, TNXB, TOM1, TOMM40, TOR1A, TP53, TP63, TP73, TPM2, TPM3, TPRG1, TPRG1L, TPRKB, TRADD, TRAF3, TRAF3IP2, TRAIP, TRAP1, TRDN, TREM1, TREM2, TREX1, TRIB3, TRIM26, TRIM32, TRIM37, TRIM39, TRIM4, TRIM62, TRIM72, TRMT5, TRNP1, TRPC6, TRPM2, TRPM4, TRPM6, TRPM7, TRPS1, TRPV1, TRPV4, TSC1, TSEN15, TSGA10, TSHZ3, TSLP, TSPAN14, TSPAN3, TTC21B, TTC7A, TTC8, TTN, TUG1, TWIST1, TWNK, TXN, TXNIP, TYK2, TYMS, TYR, UBA7, UBAC1, UBD, UBE2E2, UBE2Z, UBE4B, UBIAD1, UBR1, UBR5, UBXN11, UCP1, UCP2, UCP3, UFC1, UGT1A3, UGT1A8, UGT1A9, UMOD, UMODL1, UNC119B, UNC13D, UNC5C, UPF2, UROD, USB1, USF3, USH2A, USP25, USP3, USP48, USP7, USP8, UTRN, UTS2, VANGL1, VARS1, VARS2, VASH1, VCAM1, VDR, VEGFA, VEGFB, VEGFC, VEGFD, VEZF1, VHL, VIPAS39, VKORC1, VPS13B, VPS13C, VPS33B, VPS37D, VPS51, VPS52, VWA1, VWF, WARS1, WDPCP, WDR11, WDR36, WDR4, WDR72, WFS1, WNK1, WNT2B, WNT4, WNT5A, WNT9B, WRAP53, WRN, WT1, WWOX, XDH, XK, XKR8, XPNPEP3, XPR1, XRCC2, XRCC4, XYLT1, XYLT2, YAP1, YARS1, ZBTB18, ZBTB20, ZCCHC17, ZEB1, ZEB2, ZFP36, ZFP36L1, ZFP57, ZFPM2, ZGLP1, ZIC2, ZKSCAN1, ZMPSTE24, ZMYM2, ZNF175, ZNF268, ZNF365, ZNF385D, ZNF473, ZNF512, ZNF683, ZNHIT3, ZNRF3, ZPR1
Column: mmc1.xlsx-Sheet1-Unnamed_2

Genes (203): ABCB1, ABCG2, ACE, ACE2, ACHE, ACLY, ADA, ADCY5, ADRB2, AHR, AKR1B1, AKT1, AKT2, ALB, ALDH2, ALOX5, ALPL, ANPEP, AOC1, AOC3, APP, AR, ARG1, ATP12A, CA1, CA2, CA4, CA6, CACNA1H, CASP1, CASR, CFTR, CHAT, CHRNB1, CMA1, CNR1, CNR2, COMT, CPA1, CPN1, CPT2, CREBBP, CTRC, CTSL, CXCL8, CXCR3, CYP17A1, CYP19A1, CYP1A1, DBH, DDAH1, DPP4, DRD2, DRD4, DYRK1B, ECE1, EDNRA, EGFR, EIF4H, ELAVL1, EP300, EPHB2, EPHX1, EPHX2, ERAP1, ESR1, ESRRG, F3, FABP3, FABP4, FDFT1, FEN1, FGF1, FGF2, FTO, G6PD, GCLC, GFPT1, GLI2, GLO1, GPR35, GSK3B, GSR, GSTK1, GSTM1, GSTP1, HCRTR1, HDAC1, HDAC3, HDAC5, HDAC9, HIF1A, HMOX1, HNF4A, HPGDS, HRAS, HSP90AA1, HSP90B1, HSPA1A, HTR1A, IDO1, IGFBP1, IGFBP3, IL2, IL6, ITGB1, JUN, KCNJ11, KCNN4, KDM1A, KDM5A, KDM5C, KEAP1, KIF11, KLK1, LDHA, LPAR1, LYPLA2, MAP2K7, MAPT, MC4R, MDM4, MIF, MME, MMP1, MMP12, MMP14, MMP2, MMP3, MMP7, MMP8, MMP9, MPO, MT-ND4, MTNR1B, NFE2L2, NFKB1, NLRP3, NOD2, NOS1, NOS2, NOS3, NOX4, NQO1, NR0B2, NR1H3, NR1H4, NR3C1, NR3C2, OPRM1, PARP1, PDCD4, PDE3A, PDE4D, PDE5A, PEPD, PIN1, PLA2G2A, PLA2G5, PLAUR, PON1, PPARA, PPARG, PRKAA2, PRKAB1, PRKCA, PRKCB, PRKCG, PTGS2, PTPN1, PTPRC, QPCTL, RARA, RELA, RORA, RPS6KA3, RXRA, RXRB, S100B, SELE, SELP, SERPINE1, SHBG, SHH, SLC13A5, SLC1A2, SLC22A3, SLC37A4, SLC47A1, SMARCA2, SPHK1, STS, TERT, TH, TLR8, TNKS, TNNI3, TNNT2, TRPV1, TYR, VDR, VEGFA, XDH
Column: mmc1.xlsx-Sheet1-Unnamed_5

Genes (27): ADRB2, AHR, AKT1, CXCL8, CXCR3, CYP1A1, EGFR, G6PD, GCLC, GSK3B, HDAC1, HDAC3, HDAC5, HDAC9, HMOX1, IL2, IL6, JUN, NFE2L2, NFKB1, NQO1, NR1H4, PPARG, PTGS2, RELA, RORA, VDR
Column: mmc1.xlsx-Sheet1-Unnamed_7; mmc1.xlsx-Sheet2-FUNCTIONAL_SIMILARITY_OF_FINAL_27_HUB_TARGET_GENES; mmc1.xlsx-Sheet2-Unnamed_2

Genes (15): AKT1, CXCL8, CYP1A1, EGFR, GSK3B, HDAC1, HMOX1, IL2, IL6, JUN, NFE2L2, NFKB1, PPARG, PTGS2, RELA
Column: mmc2.docx-0-Name

Paper: PMC11154206
